Paper: PMC3144501
Gene lists read by software from the paper's tables and supplementary files (Rummagene). Names were converted to human gene symbols, whatever the organism studied; row order is not kept.

Column: v1.xml-Table_2-Symbol
Genes (8): CACHD1 RNF220 ELAVL4 HIVEP3 PATJ GNPDA2 PDE4B EPS15
